Source: Rummagene, which extracts columns of genes from supplementary tables. Genes are given as human symbols even where the study used another organism, and not in the table's order.

Genes (14): ABCA2, ABCA7, ABI3, APOE, APP, BIN1, CLU, CYP46A1, PICALM, PLD3, PSEN1, PSEN2, SORL1, TREM2
Column: pnas.2536039123.sapp.pdf-21-Gene

Genes (13): ADCY1, CACNA2D1, DSCAML1, GRIA1, KCNK10, KIF5A, MAP2, NSG1, SEZ6L2, SLITRK1, SYT10, TANC1, UNC13B
Column: pnas.2536039123.sapp.pdf-25-Unnamed_0

Paper: PMC12974436
